Paper: PMC10548608
Gene lists read by software from the paper's tables and supplementary files (Rummagene). Names were converted to human gene symbols, whatever the organism studied; row order is not kept.

Column: 12974_2023_Article_2912.nxml--All_ischemic_stroke
Caption: 65 proteins a total of 9 proteins were selected for all ischemic stroke (Table **2**)  Proteins selected by LASSO regression to contribute the most to the separation between favorable and unfavorable outcome, listed in order of importance for all ischemic stroke as well as for sex and stroke subtype stratified analysesEN-RAGECD6CCL25TNFSF14MCP-3CASP-8NT-3TRANCECDCP1–
Genes (8): CCL25 CSF1 HGF IL6 OSM S100A12 TNFSF10 TNFSF14

Column: 12974_2023_Article_2912.nxml--Males
Genes (7): CCL25 CSF1 IL6 OSM S100A12 TNFSF10 TNFSF14

Column: 12974_2023_Article_2912.nxml--Females
Genes (7): CSF1 GDNF IL10RB KITLG S100A12 SLAMF1 TNFSF14

Column: 12974_2023_Article_2912.nxml--CE
Genes (8): CCL4 CCL7 GDNF HGF IL10 S100A12 SIRT2 TNFSF10

Column: 12974_2023_Article_2912.nxml--Crypt
Genes (8): CCL25 CCL7 CD6 CDCP1 NTF3 S100A12 TNFSF11 TNFSF14
